Paper: PMC6610577
Gene lists read by software from the paper's tables and supplementary files (Rummagene). Names were converted to human gene symbols, whatever the organism studied; row order is not kept.

Column: peerj-07-6971-s013.xlsx-raw_data-Well_Set
Caption: Raw Data. pBEST01 and pBEST04 induced for AAT and rrsA qRTPCR  Click here for additional data file
Genes (30): F8, F2, C12orf57, C7, F7, C9, F3, PLEKHM1, C4A, C5, CLIC1, C2, MSH5, F9, BAG6, ACKR2, CD80, ARHGEF15, DIO2, CENPX, UBA7, C3, MAB21L3, ATP5PF, C6orf47, GPANK1, C6, DIO3, NDUFA2, F5

Column: peerj-07-6971-s011.xlsx-raw_data-Well_Set
Caption: Raw Data. pBEST04 induced and uninduced for Ter AAT and rrsA qRTPCR  Click here for additional data file
Genes (35): DIO3, C4A, CLIC1, C6orf47, C7, F3, F9, F5, F11, BAG6, PLEKHM1, CENPX, ATP5PF, MSH5, MAB21L3, C5, F8, ELSPBP1, DIO2, C3, WHR1, GPANK1, UBA7, C6, F2, F10, ACKR2, ENPP3, ARHGEF15, NDUFA2, C2, CD80, F7, C9, C12orf57
